Paper: PMC12662444
Source: Rummagene, which extracts columns of genes from supplementary tables. Genes are given as human symbols even where the study used another organism, and not in the table's order.

Column: medi-104-e45975.nxml-Table_2-Gene
Genes (7): DPEP1, HILPDA, CHAC1, BRD4, CDO1, GSK3B, NUPR1

Column: medi-104-e45975-s001.xlsx-FRGexp-ID
Genes (394): MTF1, TIMP1, PTPN18, PPARG, PARP15, ENPP2, ABCC1, PARP2, BRDT, KDM5A, PEX3, CAMKK2, PML, IDH2, GCLC, LAMP2, ALOX12B, RARRES2, AMN, MICU1, RELA, KEAP1, EGFR, PEX12, ACSL4, USP35, AR, GSTZ1, KRAS, CIRBP, DECR1, KDM4A, SMG9, HSF1, QSOX1, NFE2L2, FZD7, FURIN, ALOX15B, IDO1, CYB5R1, WIPI2, FGF21, PRKCA, DLD, AQP3, DAZAP1, PDSS2, SCP2, SESN2, CPEB1, TP53, CHP1, G6PD, RPTOR, CISD1, CREB1, MTCH1, PTPN6, SLC16A1, PROM2, SIRT3, ATG13, AKR1C3, MAP3K11, SUV39H1, HCAR1, SIRT6, CDKN1A, NFS1, NRAS, BRPF1, FTL, NOX3, POR, NOS2, PRKAA2, MAPK3, SLC38A1, SOCS1, CDCA3, BECN1, TNFAIP3, TFAM, HSPA5, PRDX6, DUOX1, TFR2, CISD3, BRD3, ELAVL1, TXN, USP7, DHODH, ALOXE3, KMT2D, KDM3B, CTSB, IFNA21, MIOX, AKT1S1, PARP14, ELOVL5, ALOX5, LIFR, GRIA3, GABARAPL1, ACO1, SNX5, MDM2, TFAP2A, SNX4, HILPDA, GCH1, IFNA2, HMOX1, CDKN2A, SLC7A11, NUPR1, POM121L12, SMAD7, LYRM1, NOX1, TMSB4X, CP, NR1D2, CYBB, SLC3A2, AHCY, TRIM21, PDK4, ZFP36, PPP1R13L, ACSL1, PRKAA1, CDC25A, SMPD1, MTOR, FXN, MS4A15, DCAF7, MAPK8, FADS2, CCDC6, RBMS1, IFNA8, PLA2G6, IFNA16, PRDX1, NDRG1, CISD2, PIEZO1, PLIN2, GALNT14, AGPAT3, SIRT1, TOR2A, PTGS2, TFRC, PEX10, FOXO4, IFNA17, KDM6B, FABP4, STK11, ARF6, NOX4, PARP1, PEX2, BID, TP63, TSC1, CDO1, SQSTM1, ACADSB, VCP, TTPA, BCAT2, CREB5, GABARAPL2, NCOA4, MAP1LC3A, INTS2, PARP6, MMD, PARP12, MT1G, AKR1C1, HDDC3, ATG7, IFNA4, FH, GDF15, ADAMTS13, IFNA5, DNAJB6, FANCD2, CHMP1A, SOX2, EGR1, MIB1, MYCN, HELLS, PARP11, RPL8, TBK1, METTL14, ALDH3A2, TIMM9, ATG3, ATM, HIF1A, SAT1, MYB, JUN, RICTOR, AEBP2, SRC, MIB2, GSTM1, DUOX2, SCD, PGD, GPX4, SIAH2, CBS, TRIM46, NT5DC2, NQO1, CA9, NR5A2, ULK2, SREBF2, DPP4, PARP3, BACH1, RB1, KDM5C, PROK2, ACVR1B, VDR, IREB2, DDR2, PTEN, ABCC5, SIRT2, ENO3, RRM2, SELENOI, BMAL1, TMBIM4, CREB3, ULK1, FBXW7, BRD2, KLHDC3, ABHD12, GOT1, FLT3, ALOX12, PARP8, CHMP6, TGFBR1, SLC1A5, IFNG, DPEP1, MAP3K14, MDM4, NCOA3, TERT, PARP4, ADAM23, PGRMC1, FNDC5, AGPS, TRIM26, PPARD, EZH2, BEX1, ECH1, ANO6, TRIB2, AIFM2, PANX1, COPZ1, MEF2C, IL6, TF, GSK3B, MAPK14, CHAC1, CD82, NOX5, IFNA1, PRR5, CHMP5, MLST8, PEX6, OSBPL9, SENP1, SREBF1, LONP1, LIG3, SLC11A2, IFNA14, COX4I2, TYRO3, MAPKAP1, YTHDC2, MLLT1, CAV1, LPCAT3, NEDD4, LCN2, STAT3, GLRX5, TGFB1, HSPB1, IFNA7, MPC1, PANX2, EPAS1, ATG16L1, CYGB, HRAS, LGMN, SLC40A1, PHKG2, IDH1, FTH1, ADIPOQ, ATF4, LPIN1, YY1AP1, ATF2, NR4A1, KIF20A, CYP4F8, NEDD4L, MFN2, IFNA10, BRD7, GJA1, EGLN2, MGST1, IL1B, ETV4, NF2, PARP10, PARK7, CFL1, HMGB1, BAP1, VDAC2, ATF3, ATG5, EMC2, MAPK1, ALOX15, TMSB4Y, SLC39A14, FAR1, PIK3CA, AQP5, PHF21A, WWTR1, USP11, ACSF2, SNCA, AQP8, MTDH, WIPI1, KLF2, CS, PPARA, ACSL3, MUC1, SLC39A7, PAQR3, PARP16, PEBP1, MAPK9, ISCU, P4HB, PIR, BRD4, YAP1, CDH1, TLR4, CD44, ATG4D, SLC25A28, PARP9, GLS2
